Paper: PMC5348972
Source: Rummagene, which extracts columns of genes from supplementary tables. Genes are given as human symbols even where the study used another organism, and not in the table's order.

Column: mic-02-094.nxml--Standard_name_alias
Caption: Cell cycle phenotypes of loss-of-function mutants in essential genes encoding protein synthesis and ribosome biogenesis factors in S. cerevisiaePAB1SUI2TIF1GCD7TIF34SUI1/MOF2CDC33/TIF45PRT1/CDC63YEF3MES1DPS1ALA1/CDC64CDC60CDC65UTP20MAK5SPB1PWP2/UTP1DBP10TSR1NOP14/UTP2SAS10/UTP3FAP7MAK21RLI1UTP4UTP5UTP6NUG1UTP7LCP5SPB4UTP22NOP7UTP8SDA1NOP10IPI1RPF1GAR1RPC10UTP9HCA4UTP18UTP10MPP10MRT4UTP11EBP2DRS1NOC3RLP24DIP2RPS31CBF5EMG1UTP13DPB9UTP14UTP15ECM16HAS1RPC19NAF1RIA1RIO2DPB6NOG2RCL1BUD21/UTP16RIO1RPB10RPB8RRS1RPA43RPA190RRP12NOP4NOG1NAN1NIP7BMS1DIM1TIF6/CDC95RPC40UTP19
Genes (45): BMS1 RIOK1 HEATR1 NIP7 UTP20 POLR3K POLR2L UTP18 RRP12 NGDN NOC4L WDR46 HAS1 UTP4 WDR43 EBNA1BP2 RCL1 POLR1F NOL6 POLR1A UTP15 NAF1 RBM28 RIOK2 PES1 UTP11 NSMCE3 TBL3 GAR1 UTP6 ABCE1 NOP10 RPF1 MRTO4 GTPBP4 EMG1 POLR1C POLR2H TRIM24 MPHOSPH10 TSR1 RRS1 PABPC1 DKC1 RSL24D1
